Paper: PMC1402307
Gene lists read by software from the paper's tables and supplementary files (Rummagene). Names were converted to human gene symbols, whatever the organism studied; row order is not kept.

Column: 1471-2407-6-40.nxml--Gene_Name
Caption: novel genes, which were rarely studied in colorectal cancers, for semi-quantitative RT-PCR analysis in **1**  Primers and amplification conditions of 8 selected putative genesTWISTNBYPEL2YPEL5Sep6Sep4CBX3SOX9β-catenin
Genes (5): CBX3 POLR1F SOX9 YPEL2 YPEL5
